Paper: PMC8479067
Source: Rummagene, which extracts columns of genes from supplementary tables. Genes are given as human symbols even where the study used another organism, and not in the table's order.

Column: 41598_2021_98769_MOESM1_ESM.docx-0-Abbreviation
Caption: for multiple testing are hereafter reported (for a list of abbreviations see Supplementary Table **S1**)  Supplementary Information
Genes (26): ADA, AXIN1, CD274, CDCP1, CRP, CRYGC, CSF1, CST5, GDNF, HGF, KITLG, LTA, NGF, NTF3, OSM, S100A12, SIRT2, SLAMF1, SULT1A1, TNFRSF11B, TNFRSF9, TNFSF10, TNFSF11, TNFSF12, TNFSF14, VEGFA
